Paper: PMC11242405
Gene lists read by software from the paper's tables and supplementary files (Rummagene). Names were converted to human gene symbols, whatever the organism studied; row order is not kept.

Column: jcm-13-03801.nxml-Table_3-Gene
Genes (24): LMNA FBN1 CACNB2 TMEM43 RYR2 PKP2 EMD MYBPC3 SGCD MYLK TRPM4 DSP DMD CTNNA3 AGL A2ML1 TTN KCNQ1 TNNI3K MYH7 SCN5A NDUFB3 SOS1 DSC2
